Paper: PMC3668132
Source: Rummagene, which extracts columns of genes from supplementary tables. Genes are given as human symbols even where the study used another organism, and not in the table's order.

Column: fgene-04-00067.nxml--Primary_disease_gene
Caption: we know the impact of modifiers is considerably influential. In monogenic diseases such as CPS**1**  Mendelian disorders modified by gene expressionIFRD1HbFPromoter variantTFR2TNFRSF1BDFNM1IQCB1MICASCARB2SOD2NOS3PRNPSPINK1ACEIntronic variant
Genes (13): ABCD1, ADRB2, ATP7B, CFTR, FECH, GBA1, HBB, HFE, LDLR, MEFV, PRSS1, RPGR, SERPINA1

Column: fgene-04-00067.nxml--Example_of_genetic_modifier
Genes (12): ACE, IFRD1, IQCB1, METTL13, MICA, NOS3, PRNP, SCARB2, SOD2, SPINK1, TFR2, TNFRSF1B
